Paper: PMC13731502
Source: Rummagene, which extracts columns of genes from supplementary tables. Genes are given as human symbols even where the study used another organism, and not in the table's order.

Column: 10565_2026_10241_MOESM4_ESM.docx-0-Supplementary_Table_1_The_regulation_of_cellular_proteins_by_HBx_in_HepG2_cells_detected_by_Proteomics
Genes (44): AASDHPPT, ATP5MF, CDC23, CUL3, CUL4B, DNAJC8, EIF4A2, ERAL1, FASTKD2, HAX1, HSPG2, KIF21A, MAP2K6, MICOS10, MRPL1, MYO10, NCAPH, NELFA, NIPSNAP1, ORC2, PAWR, PFDN5, PIGK, PPP1R8, RANBP9, RAVER1, RBMXL1, RETREG3, RNF20, SAR1A, SCARB1, SDHC, SEPTIN10, SLC25A17, SLC39A7, SMARCA2, SPRYD4, STX18, SWAP70, TCEA1, TPM1, TYSND1, VMP1, VRK1

Column: 10565_2026_10241_MOESM5_ESM.docx-0-Supplementary_Table_2_The_modulation_of_genes_by_TPM1_in_HepG2_cells_detected_by_RNA-sequencing
Genes (43): ACRV1, ACTC1, ALDH2, ANKRD6, C1orf50, C8orf44-SGK3, COG8, CORO7-PAM16, COX15, CRIP1, CTAGE8, CTSD, DDI2, DEPDC5, EDN2, ESPNL, GALNT4, GDPGP1, H3C14, HAUS4, HSPA1B, HSPA6, IDS, IFIT3, ISG15, LRRC57, MRPS5, NBPF19, NDUFB8, NEURL2, NUSAP1, PDZK1, PIK3R2, PMF1-BGLAP, PSG1, RAET1E, RIGI, RPS10-NUDT3, ST6GALNAC6, TNNT2, TPM1, ZMYND8, ZNF594
